Gene lists read by software from the paper's tables and supplementary files (Rummagene). Names were converted to human gene symbols, whatever the organism studied; row order is not kept.

Genes (10): IL2RG TGFB1 NFKB2 FDX1 IL2RA CDKN2A TLR7 PDCD1 IL4 PDHB
Column: 41598_2024_Article_67756.nxml-Table_3-Gene

Paper: PMC11266406
